Paper: PMC3839565
Source: Rummagene, which extracts columns of genes from supplementary tables. Genes are given as human symbols even where the study used another organism, and not in the table's order.

Column: fendo-04-00176.nxml--Protein_title
Caption: the promoter of an astrocyte-specific gene, such as glial fibrillary acidic protein (GFAP) or S**1**  Expression of astrocytic genes determined by different methodologiesAralarGLASTGLT-1GAT1GAT 2GAT 3BGT 1ENT1ENT2ENT3ENT4CNT1CNT2CNT3Na,K-ATPase α1Na,K-ATPase α2NKCC1
Genes (11): SLC12A2, SLC1A2, SLC1A3, SLC28A1, SLC28A2, SLC28A3, SLC29A1, SLC29A2, SLC29A3, SLC29A4, SLC6A1
